Gene lists read by software from the paper's tables and supplementary files (Rummagene). Names were converted to human gene symbols, whatever the organism studied; row order is not kept.

Genes (8): FTH1, DHODH, GPX4, KRAS, TFEB, SLC7A11, HMGCR, DRD2
Column: 12967_2024_Article_5881.nxml-Table_4-Target

Paper: PMC11663363
